Paper: PMC10857925
Source: Rummagene, which extracts columns of genes from supplementary tables. Genes are given as human symbols even where the study used another organism, and not in the table's order.

Column: ECE3-14-e10905.nxml-TABLE_4-Index
Genes (5): NDUFB6, SI, MITF, SERPINB1, CACNA1A
